Paper: PMC6554639
Source: Rummagene, which extracts columns of genes from supplementary tables. Genes are given as human symbols even where the study used another organism, and not in the table's order.

Column: fgene-10-00528.nxml--Multivariate
Caption: statistical significance in the GWAS of the CP and SP is shown in Figure **3**  Univariate and multivariate regression analysis in stabilizing phaseGeneCYP3A5KAZNTELO2ESYT1LOC101928987–EIF4BLOC101927261QRFPRESDLOC105372795SYNPO2BPIFB4TOP1MT
Genes (10): BPIFB4, CYP3A5, EIF4B, ESD, ESYT1, KAZN, QRFPR, SYNPO2, TELO2, TOP1MT
